Source: Rummagene, which extracts columns of genes from supplementary tables. Genes are given as human symbols even where the study used another organism, and not in the table's order.

Genes (25): ABCC4, BUD23, EXOSC3, MRM1, MRPL12, MRPL15, MRPL16, MRPL20, MRPL22, MRPL3, MRPL32, MRPL35, MRPL36, MRPL50, MRPL51, MRPS12, MRPS35, MRPS5, MTF1, MTF2, RIMS2, SUPV3L1, TMA16, TRNT1, TYW1
Column: 41467_2021_26850_MOESM11_ESM.xlsx-Figure_4b-Unnamed_7

Paper: PMC8586148
